Paper: PMC13560616
Source: Rummagene, which extracts columns of genes from supplementary tables. Genes are given as human symbols even where the study used another organism, and not in the table's order.

Column: JLCD-61-0-s011.pdf-3-Unnamed_0
Genes (7): RPS17, RPS18, RPS19, RPS20, RPS21, RPS23, RPS26
